Gene lists read by software from the paper's tables and supplementary files (Rummagene). Names were converted to human gene symbols, whatever the organism studied; row order is not kept.

Genes (35): SMC1A RAD21 PHF6 CEBPA SF3B1 BCORL1 DNMT3A PTPN11 KRAS CBL STAG2 TET2 NIPBL ZRSR2 IDH1 ASXL1 GATA1 NRAS MPL SMC3 IDH2 SRSF2 BCOR WT1 ETV6 RUNX1 GATA2 JAK2 TP53 NPM1 KIT SETBP1 EZH2 U2AF1 CEBPZ
Column: hs9-2-e31-s001.docx-2-Characteristics_1
Caption: Supplemental Digital Content

Paper: PMC6745946
